Gene lists read by software from the paper's tables and supplementary files (Rummagene). Names were converted to human gene symbols, whatever the organism studied; row order is not kept.

Genes (8): HSP90B1, BNC2, LRRFIP1, HSPA5, SLC25A43, CAVIN1, FNDC3B, ZC3H12A
Column: cancers-12-00892.nxml--RBP
Caption: shown that eight poor prognosis-related RBPs include three non-canonical RBPs and five canonical RBPs (**Table 1**)  The source of eight prognosis-related RBPs in the green modulePTRFFNDC3BSLC25A43LRRFIP1ZC3H12AHSP90B1HSPA5BNC2

Paper: PMC7226056
